Paper: PMC3446998
Source: Rummagene, which extracts columns of genes from supplementary tables. Genes are given as human symbols even where the study used another organism, and not in the table's order.

Column: pone.0044872.s008.xls-Sheet1-Protein_Name
Caption: **File S7**  Total proteins_Forward ranking_Top, mid, and bottom 50.xls. (XLS)  Click here for additional data file
Genes (145): ACTA1 ACTC1 ACVR1 ADCY1 ADCY5 ANK3 ANKRA2 ARHGEF39 ARL8B ARNT BARD1 BCAM BCR BLNK BMP5 BMPR1B BRCA1 CABLES1 CABLES2 CAMK4 CARD11 CASP4 CD247 CDC42 CDK18 CDK8 CHD3 CLEC3B CNKSR2 COPB1 CSNK2A1 CTNNB1 CYTH3 DCC DDR2 DLG2 DLG3 DOK5 EDA2R EDAR EPHA3 FCER1G FCER2 FCGR2A FN1 GDF5 GNAI1 GNAI2 GNAQ GRB10 HNRNPA2B1 HRAS IFNGR2 IGFBP3 IKBKE IL13RA1 IL21R IRS1 KAT6A KRT1 LETM1 LIMA1 LNX1 MAP2K1 MAPK1 MATR3 MAZ MBL2 MEP1A MICAL1 MICAL2 MMP9 MTOR NCKIPSD NEB NEK3 NEK9 NET1 NID1 NKIRAS1 NLK NPHS1 OSMR PAK2 PIK3CA PIK3R1 PLCD4 PLCG1 PLCG2 PLD1 PLEKHA1 PLEKHA2 PLEKHO1 PLK4 PPARG PPP2R3A PRKCA PTK6 PTPRG PVR PXN RAB13 RAB21 RAB33B RAB34 RAB38 RAB6B RAB7A RAC1 RAF1 RAN RASA1 RASL12 RELA RHOA RHOB RHPN2 RIMS2 ROS1 RRP12 SAR1A SHC1 SIT1 SLA SMURF1 SOS1 SSH3 STAT3 SUMO1 SYNJ1 SYTL1 TG TGFBR1 TIE1 TNFRSF11A TNFRSF13B TNFRSF17 TP53 TRAF2 TRAF6 U2AF2 UBB UBTD1 ZFP64 ZNF148

Column: pone.0044872.s009.xls-Sheet1-Protein_Name
Caption: File S7, **File S8**  Total proteins_Reverse ranking_Top, mid, and bottom 50.xls. (XLS)  Click here for additional data file
Genes (147): ACVR1 ADCK1 ADORA1 ANP32A ARF3 ASAP1 BRCA1 CABLES1 CABLES2 CALM1 CASP9 CASR CBL CBLB CCNA1 CCNA2 CCNB1 CCNB2 CCNB3 CCND1 CCNE1 CCNE2 CCNG1 CCNH CCNK CCNL2 CCNT1 CCNT2 CDC25C CDC42 CDK2 CDK9 CDKN2B CEACAM6 CEACAM8 CHEK2 CHFR CLNK CNKSR1 CSNK2A1 CTNND2 CXCL1 CXCL5 CXCL8 CYTIP EGFR EIF2AK2 EIF2AK4 EPHA8 ERBB2 FKBP8 FLII FYN GH2 GP6 GRAP2 GRB2 HLA-DPB1 HLA-DRB1 HLA-F HP HPN HSH2D HSP90AA1 HSP90AB1 IBTK IKBKE IL12RB2 IL38 KAT7 LASP1 LPA LRRC7 MAP3K3 MAPK1 MAPK11 MAPKAPK5 MATK MDM4 MPL NEK9 NFATC1 NFATC2 NFATC3 NFATC4 NID1 NLRP1 NOTCH1 NRG2 NTRK1 PACSIN2 PAK1 PDGFC PDGFD PKP4 PRKCA PRKCD PRPF6 PTEN PTK2 PTK2B PTPN1 PTPN11 PTPN12 PTPN6 PTPN9 PTPRC RAB10 RAB21 RAB26 RAB37 RAB3C RAB7A RAC1 RAF1 RASD1 RHOA RPS6KA4 SAR1A SCRIB SERPINB2 SERPIND1 SGTA SH2D1B SHANK2 SPAG1 SRC SRPK1 ST14 STIP1 SUPT6H SYK TAMALIN TAPBP TAX1BP3 TGFBR1 TLR7 TLR8 TNK2 TNS1 TNS4 TRAF2 TRAF6 TRIB2 TRIM37 TTC17 USP7

Column: pone.0044872.s011.xls-Shared_top_proteins_in_rankings-Protein_Name
Caption: **File S10**  Total proteins_Fwd and Rev Shared top ranked proteins.xls. (XLS)  Click here for additional data file
Genes (35): ACTA1 ACTC1 ACVR1 ADCY1 ADCY5 BCR BRCA1 CD247 CDC42 CSNK2A1 CTNNB1 GNAI1 GNAI2 GNAQ HRAS IKBKE IRS1 MAP2K1 MAPK1 MDM4 PIK3CA PLCG1 PLCG2 PRKCA RAC1 RAF1 RHOA RHPN2 SHC1 SOS1 TGFBR1 TP53 TRAF2 TRAF6 UBB

Column: pone.0044872.s011.xls-Top50_of_3_methods-Protein_Name
Caption: **File S10**  Total proteins_Fwd and Rev Shared top ranked proteins.xls. (XLS)  Click here for additional data file
Genes (104): ACTA1 ACTB ACTC1 ACTG1 ACTR2 ACVR1 ADCY1 ADCY5 ANP32A BARD1 BCR BMPR1B BRCA1 CALM1 CASP3 CASP7 CASP9 CBL CBLB CD247 CD74 CDC25C CDC42 CDK2 CDK9 CHD3 CNKSR1 CSNK2A1 CTNNB1 EGFR EIF4E EIF4E2 EIF4EBP1 EIF4EBP2 EIF4EBP3 ERBB2 FCER1G FN1 FYN GNAI1 GNAI2 GNAQ GRB10 GRB2 HRAS HSP90AA1 HSP90AB1 IKBKE IRS1 MAP2K1 MAP3K3 MAPK1 MDM2 MDM4 MMP9 NLRP1 NOTCH1 NTRK1 PAK1 PAK2 PIK3CA PIK3R1 PLCG1 PLCG2 PRKCA PRKCD PTEN PTK2 PTK2B PTPN1 PTPN11 PTPN12 PTPN6 PTPRC PXN RAC1 RAF1 RASA1 RELA RHOA RHPN2 SHC1 SMURF1 SOS1 SRC SRPK1 STAT3 SUMO1 SYK TAPBP TGFBR1 TNK2 TP53 TRADD TRAF1 TRAF2 TRAF3 TRAF6 UBB USP7 WAS WASL XIAP ZNF148

Column: pone.0044872.s003.xls-Sheet1-Protein_Name; pone.0044872.s004.xls-Sheet1-Protein_Name; pone.0044872.s002.xls-Sheet1-Protein_Name
Caption: File S1, **File S2**  Total proteins_ Reverse ranking results.xls. (XLS)  Click here for additional data file
Genes (2191): ABI1 ABI2 ABI3 ABL2 ABLIM1 ACAN ACKR1 ACR ACTA1 ACTA2 ACTB ACTC1 ACTG1 ACTN1 ACTN2 ACTN3 ACTN4 ACTR1A ACTR2 ACTR3 ACTR3B ACTR6 ACTR8 ACVR1 ACVR1B ACVR1C ACVR2A ACVR2B ACVRL1 ADAP1 ADCK1 ADCY1 ADCY2 ADCY3 ADCY5 ADCY6 ADCY7 ADORA1 ADRA1B ADRA2A ADRA2B ADRA2C ADRB2 ADRB3 AEBP2 AFAP1 AFAP1L2 AFDN AGAP2 AGR2 AGT AGTR2 AHNAK AIP AJUBA AKAP13 AKAP6 AKAP8L AKAP9 AKT1 AKT2 ALCAM ALK AMH AMHR2 AMPH ANAPC5 ANK1 ANK2 ANK3 ANKRA2 ANKRD13A ANKRD2 ANKZF1 ANP32A AP1B1 AP2B1 AP4B1 APAF1 APBA3 APBB1 APBB1IP APC APPL1 APPL2 APTX AR ARAF ARAP1 ARF1 ARF3 ARF4 ARF5 ARF6 ARFGAP1 ARFRP1 ARHGAP1 ARHGAP10 ARHGAP15 ARHGAP17 ARHGAP18 ARHGAP21 ARHGAP24 ARHGAP26 ARHGAP27 ARHGAP29 ARHGAP31 ARHGAP32 ARHGAP33 ARHGAP35 ARHGAP4 ARHGAP5 ARHGAP8 ARHGEF11 ARHGEF12 ARHGEF15 ARHGEF18 ARHGEF2 ARHGEF25 ARHGEF28 ARHGEF3 ARHGEF39 ARHGEF4 ARHGEF5 ARHGEF6 ARHGEF7 ARIH2 ARL1 ARL15 ARL3 ARL4D ARL8B ARMC6 ARNT ARVCF ASAP1 ASAP2 ASB1 ASB12 ASB13 ASB2 ASB6 ASB7 ATF1 ATF2 ATF3 ATF4 ATF5 ATF7 ATF7IP ATG16L1 ATM ATP5MF ATP6V1H ATR ATRX AURKA AURKB AVPR2 AXL B2M BAG1 BAG6 BAIAP2 BARD1 BCAM BCAR1 BCAR3 BCL10 BCL3 BCL6 BCR BDKRB1 BDKRB2 BDNF BIN1 BIRC2 BIRC3 BIRC5 BIRC6 BIRC7 BLK BLNK BMAL1 BMI1 BMP1 BMP15 BMP2 BMP4 BMP5 BMP6 BMP7 BMPR1A BMPR1B BMPR2 BMX BOC BPTF BRAF BRAP BRCA1 BRSK1 BRSK2 BTC BTK BTRC BUB1 BUB3 C1R C1S C2 C3 C4A C4BPA C5 C5AR1 C6 C7 CABLES1 CABLES2 CACNB1 CACNB2 CACNB4 CADPS CADPS2 CALB2 CALCOCO1 CALM1 CALM3 CALML3 CALML5 CAMK1 CAMK2A CAMK2B CAMK2D CAMK2G CAMK2N2 CAMK4 CAPN1 CAPN2 CAPN3 CAPN6 CAPNS1 CARD11 CARD8 CASK CASP1 CASP10 CASP14 CASP2 CASP3 CASP4 CASP5 CASP7 CASP8 CASP9 CASR CBL CBLB CBLC CCDC33 CCDC88A CCL1 CCL11 CCL13 CCL14 CCL15 CCL16 CCL17 CCL19 CCL2 CCL20 CCL21 CCL22 CCL23 CCL24 CCL25 CCL26 CCL28 CCL3 CCL3L1 CCL4 CCL5 CCL7 CCL8 CCN2 CCN5 CCNA1 CCNA2 CCNB1 CCNB1IP1 CCNB2 CCNB3 CCND1 CCND2 CCND3 CCNE1 CCNE2 CCNG1 CCNH CCNK CCNL2 CCNT1 CCNT2 CCR1 CCR10 CCR3 CCR4 CCR5 CCR6 CCR7 CCR8 CCR9 CD1A CD1B CD1D CD1E CD2 CD209 CD226 CD247 CD27 CD274 CD28 CD2AP CD4 CD40 CD40LG CD46 CD47 CD70 CD72 CD74 CD80 CD86 CD8A CD93 CDC25A CDC25B CDC25C CDC27 CDC42 CDC42BPA CDC42BPG CDC42EP1 CDC42EP2 CDC42EP3 CDC42EP4 CDC42EP5 CDC42SE1 CDC42SE2 CDC7 CDH1 CDH11 CDH15 CDH16 CDH2 CDH24 CDH3 CDH5 CDH7 CDH8 CDH9 CDK11B CDK12 CDK14 CDK16 CDK18 CDK19 CDK2 CDK3 CDK4 CDK5 CDK5RAP2 CDK6 CDK7 CDK8 CDK9 CDKL1 CDKL2 CDKN1A CDKN1B CDKN1C CDKN2A CDKN2B CDKN3 CDON CEACAM1 CEACAM3 CEACAM6 CEACAM8 CEBPA CEBPB CELA1 CELF1 CELSR3 CERT1 CFAP57 CFB CFD CFH CFHR3 CFHR4 CFHR5 CFLAR CHD3 CHEK1 CHEK2 CHFR CHN1 CHN2 CHRM1 CHRM2 CHUK CIAO1 CIB1 CISH CIT CKAP5 CLEC3B CLEC4M CLK4 CLNK CMA1 CMKLR2 CNKSR1 CNKSR2 CNN1 CNN2 CNN3 CNR1 CNR2 CNTN2 CNTNAP1 CNTNAP2 COIL COL14A1 COL18A1 COL7A1 COL9A1 COMP COP1 COPA COPB1 COPG1 CPNE1 CPNE4 CPSF6 CR1 CR2 CRADD CREB1 CRIP1 CRIP2 CRK CRKL CSE1L CSF1R CSF2RB CSF3 CSF3R CSH1 CSK CSNK1A1 CSNK1D CSNK1E CSNK1G2 CSNK2A1 CSNK2A2 CTLA4 CTNNB1 CTNNBIP1 CTNND1 CTNND2 CTR9 CTRB1 CTRC CTRL CTSG CTSL CTTN CTTNBP2 CX3CL1 CX3CR1 CXCL1 CXCL10 CXCL11 CXCL12 CXCL13 CXCL2 CXCL3 CXCL5 CXCL6 CXCL8 CXCL9 CXCR2 CXCR3 CXCR4 CXCR5 CYTH1 CYTH2 CYTH3 CYTIP DAAM1 DAB1 DAB2 DAB2IP DAPK1 DAPK3 DAPP1 DBNL DCC DCN DCTN1 DDIT3 DDR1 DDR2 DEF6 DGKA DGKD DGKQ DGKZ DIAPH1 DIAPH2 DLG1 DLG2 DLG3 DLG4 DMD DMPK DNAAF5 DNAJC3 DNAJC7 DNM1 DNM2 DNM3 DNMBP DOCK1 DOCK2 DOCK3 DOCK9 DOK1 DOK2 DOK3 DOK4 DOK5 DOK6 DOK7 DRD2 DRD3 DRD5 DSC1 DSC2 DSC3 DSG1 DSG2 DSG3 DSP DSTYK DTX1 DTX2 DUSP1 DUSP10 DUSP16 DUSP19 DUSP2 DUSP22 DUSP3 DUSP4 DUSP5 DUSP6 DUSP7 DUSP9 DVL1 DVL2 DYRK1A E4F1 ECT2 EDA EDA2R EDAR EDARADD EDNRA EDNRB EEA1 EED EEF1A1 EFS EGF EGFR EGR1 EHD4 EHMT1 EHMT2 EIF2AK1 EIF2AK2 EIF2AK3 EIF2AK4 EIF3I EIF4B EIF4E EIF4E2 EIF4EBP1 EIF4EBP2 EIF4EBP3 ELANE ELMO2 EPHA1 EPHA2 EPHA3 EPHA4 EPHA8 EPHB1 EPHB2 EPHB3 EPHB4 EPHB6 EPO EPOR EPS15 EPS8 EPS8L1 EPS8L2 ERAS ERBB2 ERBB3 ERBB4 ERBIN EREG ERN1 ESR1 ESR2 ESRRA EWSR1 EXOC2 EXOC8 F10 F11 F11R F12 F2 F2R FADD FANCL FARP2 FAS FASLG FAU FBLN2 FBN1 FBN2 FBXW11 FCER1A FCER1G FCER2 FCGR2A FCGRT FER FERMT1 FES FFAR1 FFAR2 FGA FGD1 FGD6 FGF1 FGF10 FGF17 FGF18 FGF19 FGF2 FGF23 FGF3 FGF4 FGF5 FGF6 FGF7 FGF8 FGF9 FGFR1 FGFR2 FGFR3 FGFR4 FGFRL1 FGR FHL1 FHL2 FHL3 FIZ1 FKBP4 FKBP5 FKBP8 FLII FLNA FLNB FLNC FLT1 FLT3 FLT4 FMNL1 FN1 FNBP1 FNBP1L FOS FPR1 FRK FST FSTL3 FYB1 FYN G3BP1 G3BP2 GAB1 GAB2 GAB3 GAK GALR2 GAS2 GAS6 GATA1 GATA2 GATA3 GATA4 GCC1 GCN1 GDF11 GDF5 GDF6 GDF9 GEM GFI1B GH1 GH2 GHR GIPC1 GIT1 GIT2 GLI1 GLI2 GLI3 GLIS2 GLS GLS2 GMIP GNA11 GNA12 GNA13 GNA14 GNA15 GNAI1 GNAI2 GNAI3 GNAO1 GNAQ GNAS GNAT1 GNAZ GNB2 GNG2 GNGT1 GOLGA4 GOLGA5 GOPC GP6 GPR17 GRAP GRAP2 GRB10 GRB14 GRB2 GRB7 GRIA1 GRIA2 GRIA3 GRIA4 GRIK2 GRIN1 GRIN2A GRIN2B GRIN2D GRK2 GRK3 GRM1 GRM5 GSK3A GSK3B GTF2H2 GZMB HACE1 HAX1 HBEGF HCK HCLS1 HEATR3 HECW1 HEXIM2 HFE HGF HGFAC HGS HIF1A HINFP HIPK1 HIPK3 HIVEP3 HLA-A HLA-B HLA-DMA HLA-DPA1 HLA-DPB1 HLA-DQA1 HLA-DQA2 HLA-DQB1 HLA-DRA HLA-DRB1 HLA-E HLA-F HLA-G HMMR HNF4A HNRNPA0 HNRNPA1 HNRNPA2B1 HNRNPA3 HNRNPC HNRNPD HNRNPH1 HNRNPH3 HNRNPL HNRNPM HNRNPR HOOK2 HP HPN HRAS HRH4 HSH2D HSP90AA1 HSP90AB1 HSP90B1 HSPA2 HSPA5 HSPA9 HSPBP1 HSPG2 HTATSF1 HTR1A HTR2A HTR2B HTR2C HTR6 HTRA1 HTT HYOU1 HYPK IBTK ICAM3 ICAM5 IFNAR1 IFNG IFNGR1 IFNGR2 IFNL2 IFNLR1 IGF1 IGF1R IGF2 IGF2BP1 IGF2R IGFBP1 IGFBP2 IGFBP3 IGFBP4 IGFBP5 IGFBP6 IGFBP7 IKBKB IKBKE IKBKG IKZF1 IKZF2 IKZF3 IKZF4 IKZF5 IL10 IL10RB IL11 IL11RA IL12RB1 IL12RB2 IL13RA1 IL18 IL18BP IL18RAP IL19 IL1A IL1B IL1R1 IL1R2 IL1RAP IL1RN IL20 IL20RA IL21R IL22 IL22RA1 IL23A IL23R IL24 IL27RA IL2RG IL36R IL37 IL38 IL4R IL6 IL6R IL6ST IL7R ILK INHA INHBA INHBB INHBC INHBE INKA1 INPPL1 INS INSR INVS IPO4 IQGAP1 IQGAP2 IRAK1 IRAK2 IRAK3 IRAK4 IRF2BPL IRS1 IRS2 IRS4 ITCH ITGA2 ITGAD ITGAL ITGAM ITGAX ITGB1 ITGB2 ITGB3 ITGB4 ITGB6 ITGB7 ITIH2 ITK ITSN1 JAG1 JAK1 JAK2 JAK3 JAM3 JDP2 JUN JUNB JUND JUP KALRN KAT5 KAT6A KAT7 KCNH2 KDR KIDINS220 KIF1A KIF1B KIF5A KIFAP3 KIR2DL1 KIR2DL2 KIR2DL3 KIR2DL4 KIR2DS1 KIR2DS2 KIR2DS4 KIR3DL1 KIR3DL2 KIT KLF1 KLF11 KLF12 KLF13 KLF5 KLF6 KLK1 KLK13 KLK2 KLK3 KLK5 KLK6 KLKB1 KLRC1 KLRC2 KLRC4 KLRD1 KPNA1 KPNA2 KPNA3 KPNB1 KRAS KRT1 KRT15 KRT17 KRT19 KRT8 KSR1 KSR2 L1CAM LAMA1 LAMA5 LAMTOR5 LASP1 LATS1 LATS2 LCK LCP2 LEPR LETM1 LHCGR LIFR LILRB1 LILRB2 LIMA1 LIMD1 LIMK1 LIMK2 LIMS1 LIMS2 LINGO1 LMO4 LMOD1 LMTK3 LNX1 LPA LPAR3 LPXN LRG1 LRP1 LRP2 LRP5 LRRC40 LRRC59 LRRC7 LRRCC1 LRRK1 LRSAM1 LTA LTB LTB4R LTBP1 LTBR LTK LUM LYN LYST MACF1 MAD1L1 MAFA MAG MAGI1 MAGI2 MAGI3 MALT1 MAP2K1 MAP2K2 MAP2K3 MAP2K4 MAP2K6 MAP2K7 MAP3K1 MAP3K10 MAP3K11 MAP3K13 MAP3K14 MAP3K20 MAP3K3 MAP3K4 MAP3K5 MAP3K7 MAP3K8 MAP4K1 MAP4K2 MAP4K4 MAP4K5 MAPK1 MAPK10 MAPK11 MAPK12 MAPK13 MAPK14 MAPK15 MAPK3 MAPK4 MAPK7 MAPK8 MAPK8IP1 MAPK8IP2 MAPK9 MAPKAPK2 MAPKAPK5 MAPKBP1 MAPRE2 MARK1 MARK2 MARK3 MARK4 MASP1 MASP2 MAST1 MAST2 MAST3 MATK MATN2 MATR3 MAZ MBL2 MCC MCF2 MCF2L MDFI MDM2 MDM4 MED28 MED8 MELK MEP1A MEP1B MERTK MET MIB1 MICA MICAL1 MICAL2 MICB MID2 MINK1 MITF MKNK1 MKNK2 MLPH MLST8 MMP9 MMS19 MNAT1 MPDZ MPL MPP3 MPRIP MRAS MST1 MST1R MSTN MTF2 MTNR1A MTOR MTPN MUC4 MUSK MYD88 MYH1 MYH10 MYH2 MYH4 MYH8 MYH9 MYL2 MYL9 MYLK MYLK2 MYO10 MYO16 MYO3A MYO9A NAA15 NAIP NASP NBR1 NCAM1 NCAN NCAPG2 NCF1 NCF2 NCK1 NCK2 NCKIPSD NCOA1 NCOA2 NCOA3 NCS1 NDC80 NEB NEBL NECTIN2 NEDD4 NEDD4L NEDD8 NEDD9 NEK1 NEK2 NEK3 NEK6 NEK9 NET1 NF1 NFAM1 NFASC NFATC1 NFATC2 NFATC3 NFATC4 NFE2L2 NFKB1 NFKB2 NFKBIA NFKBIB NFKBIE NFKBIZ NGEF NGF NGFR NHERF1 NHERF2 NID1 NIN NKIRAS1 NLK NLRC4 NLRP1 NLRP2 NOD1 NOG NOL3 NONO NOS1 NOTCH1 NOTCH2 NOTCH3 NOTCH4 NOXA1 NOXO1 NPHP1 NPHS1 NR2C2 NR2E3 NR2F2 NR3C1 NR4A1 NR4A2 NR4A3 NR5A1 NRAS NRBP1 NRG1 NRG2 NRG3 NRG4 NRP2 NRXN1 NSFL1C NTF3 NTF4 NTRK1 NTRK2 NTRK3 NUAK1 NUCLEOLIN NUFIP1 OBSCN OCRL OGT OPHN1 OPRD1 OPRK1 OPRL1 OPRM1 OPTN OSMR OSR1 OSTF1 OXSR1 P2RY12 PABPC1 PABPC4 PACSIN1 PACSIN2 PACSIN3 PAK1 PAK2 PAK3 PAK4 PAK5 PAK6 PALS1 PAPPA PARD3 PARD6A PARD6B PARD6G PARVA PARVB PASK PATJ PATZ1 PBK PCDHA4 PCGF6 PCNT PCSK5 PDCD1 PDCD1LG2 PDGFA PDGFB PDGFC PDGFD PDGFRA PDGFRB PDK1 PDK2 PDLIM1 PDLIM4 PDLIM5 PDLIM7 PDPK1 PECAM1 PEF1 PEG3 PER1 PER3 PEX5L PF4 PGF PGR PHLDA3 PHLDB2 PIAS1 PICK1 PIDD1 PIK3C2B PIK3C3 PIK3CA PIK3CD PIK3CG PIK3R1 PIK3R2 PIK3R3 PIK3R4 PIM1 PIM2 PITPNM1 PJA1 PKD1 PKD2 PKMYT1 PKN1 PKN2 PKN3 PKP1 PKP2 PKP3 PKP4 PLA2G4A PLAT PLAU PLCB1 PLCB2 PLCB3 PLCD1 PLCD4 PLCE1 PLCG1 PLCG2 PLD1 PLD2 PLEC PLEKHA1 PLEKHA2 PLEKHA8 PLEKHB1 PLEKHG2 PLEKHJ1 PLEKHO1 PLG PLK1 PLK3 PLK4 PLS1 PLXNA1 PLXNA2 PLXNB1 PLXNB2 PLXNB3 PLXNC1 PLXND1 PML POLDIP3 PPARA PPARD PPARG PPARGC1A PPBP PPEF1 PPEF2 PPP1R12A PPP1R12C PPP1R13L PPP1R9A PPP1R9B PPP2R1A PPP2R1B PPP2R2A PPP2R3A PPP3CA PPP3R1 PPP4C PPP5C PRDM1 PRELP PRKAA1 PRKAA2 PRKACB PRKAG1 PRKAG3 PRKAR1A PRKAR2A PRKCA PRKCB PRKCD PRKCE PRKCG PRKCH PRKCI PRKCQ PRKCSH PRKCZ PRKD1 PRKD2 PRKD3 PRKDC PRKG1 PRKG2 PRKN PRKX PRL PRLR PROC PROS1 PRP4K PRPF6 PRSS1 PRSS2 PRSS3 PRTN3 PSD PSG9 PSMD10 PSTPIP1 PTBP1 PTEN PTGDR PTGIR PTK2 PTK2B PTK6 PTP4A3 PTPN1 PTPN11 PTPN12 PTPN13 PTPN14 PTPN18 PTPN2 PTPN21 PTPN22 PTPN3 PTPN5 PTPN6 PTPN7 PTPN9 PTPRA PTPRB PTPRC PTPRE PTPRF PTPRG PTPRH PTPRJ PTPRK PTPRM PTPRN PTPRO PTPRR PTPRS PTPRT PTPRU PTPRZ1 PUF60 PVR PXN PYCARD RAB10 RAB11A RAB11B RAB11FIP3 RAB11FIP4 RAB13 RAB14 RAB17 RAB1A RAB1B RAB21 RAB22A RAB25 RAB26 RAB27A RAB27B RAB2A RAB31 RAB33B RAB34 RAB35 RAB37 RAB38 RAB3A RAB3B RAB3C RAB3D RAB3IL1 RAB40C RAB4A RAB5A RAB5B RAB5C RAB6A RAB6B RAB7A RAB8A RAB8B RABGGTA RAC1 RAC2 RAC3 RACGAP1 RACK1 RAD23A RAD23B RAET1E RAET1G RAF1 RALA RALB RALBP1 RALGDS RALGPS1 RAN RANBP2 RAP1A RAP1B RAP2A RAP2B RAPGEF1 RAPGEF2 RAPGEF3 RAPGEF4 RAPGEF5 RAPGEF6 RAPSN RARA RARB RASA1 RASA3 RASAL2 RASD1 RASD2 RASGEF1C RASGRF1 RASGRP1 RASGRP2 RASGRP4 RASIP1 RASL12 RASSF1 RASSF2 RASSF5 RB1CC1 RBBP4 RBBP7 RBCK1 RBM8A RBPJ RBSN RCHY1 RCVRN REL RELA RELB REM1 REPS1 REPS2 RERE RET RFXANK RGL1 RGL2 RGL4 RGS1 RGS10 RGS12 RGS13 RGS14 RGS16 RGS18 RGS19 RGS2 RGS20 RGS3 RGS4 RGS5 RGS7 RGS9 RHEB RHEBL1 RHO RHOA RHOB RHOC RHOD RHOG RHOH RHOJ RHOQ RHOT2 RHOU RHPN1 RHPN2 RIF1 RIMS1 RIMS2 RIN1 RIN2 RIN3 RING1 RIPK1 RIPK2 RIPK3 RIT1 RIT2 RLIM RNASEL RND1 RND2 RND3 RNF11 RNF126 RNF130 RNF146 RNF168 RNF183 RNF19A RNF2 RNF216 RNF220 RNF31 RNF4 RNF40 RNF41 RNF5 RNF7 RNPS1 ROBO1 ROBO2 ROCK1 ROS1 RPAP3 RPH3A RPS6KA1 RPS6KA2 RPS6KA3 RPS6KA4 RPS6KA5 RPS6KA6 RPS6KB1 RRAD RRAS RRAS2 RRP12 RTKN RTN4R RUFY1 RUSC2 RXRA RYBP RYR2 S100A2 S100A4 S100A8 S100P S1PR2 S1PR3 S1PR4 S1PR5 SAAL1 SAFB SALL2 SAR1A SASH3 SCAF11 SCRIB SDCBP SEMA3B SEMA3C SEMA3E SEMA3F SEMA4A SEMA4B SEMA4D SEMA6D SEMA7A SERPINA1 SERPINA10 SERPINA3 SERPINA4 SERPINA5 SERPINB1 SERPINB13 SERPINB2 SERPINB6 SERPINB8 SERPINB9 SERPINC1 SERPIND1 SERPINE1 SERPINE2 SERPINF2 SERPING1 SERPINI1 SF3A1 SF3B4 SF3B6 SFPQ SFTPA2 SGK1 SGK3 SGTA SH2B1 SH2B2 SH2B3 SH2D1A SH2D1B SH2D2A SH2D3A SH2D3C SH2D4A SH3BP2 SH3D19 SH3GL1 SH3GL2 SH3GL3 SH3GLB1 SH3KBP1 SH3PXD2A SH3RF1 SHANK1 SHANK2 SHB SHBG SHC1 SHC2 SHC3 SHOC2 SIAH1 SIAH2 SIGIRR SIK2 SIRPA SIRPG SIT1 SKAP1 SKAP2 SLA SLA2 SLC25A12 SLIT1 SLIT2 SLIT3 SMAD1 SMAD2 SMAD3 SMAD4 SMAD5 SMAD6 SMAD7 SMAD9 SMG1 SMTN SMURF1 SMURF2 SNAI1 SNCAIP SNRK SNRNP70 SNRPB2 SNTA1 SNTB1 SNTB2 SNTG1 SNTG2 SNX13 SNX18 SNX9 SOCS1 SOCS2 SOCS3 SOCS5 SOCS6 SOCS7 SORBS1 SORBS2 SORBS3 SOS1 SOS2 SP1 SP3 SP4 SPAG1 SPARC SPMIP5 SPOP SPTA1 SPTAN1 SPTB SPTBN1 SPTBN2 SQSTM1 SRC SREK1 SRGAP1 SRPK1 SRPK2 SRPK3 SRSF1 SRSF2 SRSF3 SRSF4 SRSF5 SRSF6 SRSF7 SSB SSH3 SSTR2 SSTR3 ST13 ST14 STAM STAM2 STAP1 STAP2 STAT1 STAT2 STAT3 STAT4 STAT5A STAT5B STAT6 STIP1 STK11 STK16 STK24 STK3 STK35 STK36 STK4 STRADB STRAP STUB1 STYXL1 SUGT1 SUMO1 SUMO3 SUPT6H SUZ12 SYK SYNCRIP SYNE1 SYNE2 SYNGAP1 SYNJ1 SYT1 SYT11 SYT2 SYT6 SYT9 SYTL1 SYVN1 TAB2 TAB3 TAGLN TAGLN2 TAMALIN TANC1 TAOK1 TAOK3 TAPBP TAX1BP3 TBK1 TBL1X TBXA2R TEC TEK TES TEX11 TFG TG TGFA TGFB1 TGFB1I1 TGFB2 TGFB3 TGFBR1 TGFBR2 TGFBRAP1 THBS1 THPO THRA THRB THY1 TIAM1 TICAM1 TIE1 TIRAP TJP1 TLE1 TLE2 TLN1 TLR1 TLR10 TLR2 TLR3 TLR4 TLR5 TLR6 TLR7 TLR8 TNC TNF TNFRSF10A TNFRSF10B TNFRSF10C TNFRSF10D TNFRSF11A TNFRSF11B TNFRSF13B TNFRSF13C TNFRSF14 TNFRSF17 TNFRSF18 TNFRSF19 TNFRSF1A TNFRSF1B TNFRSF21 TNFRSF25 TNFRSF4 TNFRSF6B TNFRSF8 TNFRSF9 TNFSF10 TNFSF11 TNFSF12 TNFSF13 TNFSF13B TNFSF14 TNFSF15 TNFSF18 TNFSF4 TNFSF8 TNFSF9 TNIK TNIP2 TNK1 TNK2 TNKS TNKS2 TNNC1 TNNC2 TNNI1 TNNI2 TNNI3 TNNI3K TNNT1 TNNT2 TNPO2 TNS1 TNS2 TNS4 TOLLIP TOMM34 TOP2A TOP2B TOPORS TP53 TP53BP2 TP53RK TP73 TPM1 TPM2 TPR TRADD TRAF1 TRAF2 TRAF3 TRAF4 TRAF5 TRAF6 TRAF7 TRAFD1 TRAIP TRAP1 TRIB1 TRIB2 TRIB3 TRIM2 TRIM22 TRIM23 TRIM24 TRIM27 TRIM28 TRIM31 TRIM32 TRIM37 TRIM38 TRIM39 TRIM41 TRIM63 TRIO TRIP10 TRIP6 TRPC3 TRPC4 TRPS1 TRPV4 TRPV6 TSHR TSSK4 TTC1 TTC17 TTC27 TTN TYK2 TYRO3 TYROBP U2AF1 U2AF2 UACA UBA52 UBALD1 UBASH3B UBB UBC UBD UBE2K UBL4A UBL5 UBQLN1 UBQLN2 UBQLN4 UBR1 UBR5 UBTD1 ULBP1 ULBP3 ULK1 ULK2 UNC13B UNC45A USO1 USP13 USP39 USP7 UTRN VAV1 VAV2 VAV3 VCAM1 VCAN VDR VEGFA VEGFB VEGFC VEGFD VEPH1 VIM VIPR1 VPS11 VPS41 VRK1 WAS WASF1 WASF2 WASF3 WASL WDR33 WEE1 WFIKKN2 WIPF1 WIPF2 WIZ WNK1 WT1 WTIP WWC1 WWC3 WWP1 WWP2 XCL1 XCL2 XCR1 XIAP XRCC6 YES1 YY1 ZAP70 ZBTB14 ZBTB16 ZBTB21 ZBTB24 ZBTB25 ZBTB32 ZBTB43 ZBTB48 ZBTB7A ZBTB8A ZC2HC1C ZDHHC17 ZFP64 ZFPL1 ZFPM1 ZFPM2 ZFYVE9 ZHX1 ZIC4 ZKSCAN7 ZMYM6 ZNF10 ZNF107 ZNF148 ZNF165 ZNF205 ZNF232 ZNF24 ZNF250 ZNF263 ZNF274 ZNF33A ZNF33B ZNF350 ZNF354A ZNF382 ZNF408 ZNF417 ZNF423 ZNF439 ZNF440 ZNF446 ZNF451 ZNF473 ZNF512B ZNF559 ZNF567 ZNF581 ZNF598 ZNF607 ZNF622 ZNF646 ZNF675 ZNF689 ZNF7 ZNF74 ZNF76 ZNRF3 ZRANB1 ZSCAN32 ZSCAN9 ZYX

Column: pone.0044872.s001.docx-0-Protein_Namea
Caption: File S10; **Table S1**  The eights proteins ranked on top 50 by all three methods–forward, reverse, and non-directional. (DOCX)  Click here for additional data file
Genes (8): ACVR1 CDC42 RAC1 RAF1 RHOA TGFBR1 TRAF2 TRAF6

Column: pone.0044872.s007.xls-Sheet1-Protein_Name; pone.0044872.s006.xls-Sheet1-Protein_Name; pone.0044872.s005.xls-Sheet1-Protein_Name
Caption: **File S6**  Feedback proteins_Non-directional ranking results.xls. (XLS)  Click here for additional data file
Genes (366): ACVR1 AKT1 ANP32A AP2B1 APAF1 APC APPL1 APPL2 APTX ARAF ARHGAP5 ARL4D ARVCF ATRX AURKA BAG1 BAG6 BCL10 BIRC2 BMPR1B BMX BOC BRAF BRCA1 BRSK1 BRSK2 BTK BUB1 BUB3 CADPS CAMK2A CAMK2B CAMK2D CAMK2G CASK CASP2 CASP8 CASR CD247 CDC25C CDH1 CDH15 CDH2 CDH24 CDH3 CDH5 CDK16 CDK19 CDK2 CDK4 CDK5 CDK7 CDK8 CDK9 CDKN1C CDKN2B CHD3 CHEK2 CHFR CHUK CIAO1 CIT CLK4 COIL CPSF6 CSE1L CSK CSNK1A1 CSNK2A1 CTNNBIP1 CTNND1 CTNND2 DMD DMPK DNAAF5 DNM2 DSC1 DSC2 DSC3 DSG1 DSG2 DSG3 DUSP16 DUSP2 DUSP4 DUSP5 ECT2 EIF2AK2 EPHB2 EPHB4 ERBB4 ERBIN EWSR1 FADD FANCL FAS FCER1G FLT1 FYN GAB1 GAB2 GCN1 GFI1B GHR GNAI1 GNAI2 GNAI3 GNAZ GRB2 GRIA1 GRIA2 GRIA3 GRIA4 GRIK2 GRIN1 GRIN2A GRIN2B GRIN2D GRK2 GRM1 GRM5 GSK3B HCK HEATR3 HINFP HIPK3 HIVEP3 HRAS HSPA2 HYPK IFNAR1 IGF1R IKBKB IKBKE IKBKG IL2RG IRAK1 IRF2BPL ITGB4 JAK1 JAK2 JAK3 JUP KCNH2 KIDINS220 KPNA2 KPNA3 KRAS LASP1 LCK LIMD1 LIMK1 LIMK2 LRRC40 LYN MAD1L1 MAGI1 MAGI3 MALT1 MAP2K1 MAP2K2 MAP3K14 MAP3K3 MAP3K4 MAP3K5 MAPK1 MAPK10 MAPK11 MAPK14 MAPK3 MAPK8 MAPK9 MARK3 MDFI MDM2 MDM4 MED28 MID2 MRAS MTF2 MYD88 MYO3A NAA15 NASP NEK1 NEK9 NFAM1 NGFR NHERF2 NOL3 NPHP1 NRAS NRBP1 NRP2 NTRK1 OGT PACSIN1 PACSIN2 PACSIN3 PAK2 PEG3 PIAS1 PIK3CA PIM1 PJA1 PKMYT1 PKN1 PKP4 PLCB1 PLCG2 PLK1 PLK3 PML PPP5C PRKAA1 PRKCA PRKCB PRKCD PRKCE PRKCG PRKCI PRKCQ PRKCZ PRKD2 PRPF6 PTEN PTK2 PTK2B PTP4A3 PTPN1 PTPN11 PTPN2 PTPN22 PTPN3 PTPN6 PTPN9 PTPRB PTPRC PTPRJ PTPRN PTPRT PXN RAB11FIP3 RAB11FIP4 RAB22A RAB5A RALA RAN RAP1A RAP1B RAP2A RAP2B RAPGEF5 RASSF1 RASSF2 RASSF5 RB1CC1 RBBP7 RCHY1 RGS10 RGS12 RGS3 RHOB RHPN2 RIF1 RIPK1 RIPK2 RLIM RNF11 RNF126 RNF183 RNF19A RNF216 RNF31 RNF40 RNF7 RPS6KA2 RPS6KA3 RPS6KB1 RRAS RRAS2 RRP12 SCAF11 SGK1 SH2B3 SHANK1 SHC1 SIAH1 SIGIRR SLA SLA2 SMURF1 SNCAIP SP1 SQSTM1 SRC SRPK1 SSH3 STAM2 STK36 STYXL1 SUMO1 SYK TAB3 TGFB1I1 TGFBR1 TGFBR2 TICAM1 TIRAP TLR2 TLR3 TNFRSF10A TNFRSF1A TNIK TOP2A TOPORS TRAF2 TRAF3 TRAF4 TRAF5 TRAF6 TRAFD1 TRIB1 TRIB3 TRIM22 TRIM23 TRIM24 TRIM28 TRIM37 TRIM38 TRIM41 TRIM63 TRPV4 TTC17 TTN TYROBP UBL5 UBQLN4 UBR5 ULK2 UNC45A USP7 VPS41 WEE1 ZAP70 ZBTB16 ZBTB24 ZBTB25 ZBTB43 ZBTB8A ZNF250 ZNF263 ZNF350 ZNF417 ZNF439 ZNF440 ZNF451 ZNF473 ZNF512B ZNF559 ZNF581 ZNF607 ZNF646 ZNF675 ZRANB1 ZYX

Column: pone.0044872.s010.xls-Sheet1-Protein_Name
Caption: **File S9**  Total proteins_Non-D ranking_Top, mid, and bottom 50.xls. (XLS)  Click here for additional data file
Genes (149): ACTA1 ACTB ACTC1 ACTG1 ACTR2 ACVR1 ADCY1 ADCY5 AKAP9 AP1B1 ARF5 ARFRP1 ARHGEF39 ARL8B ATG16L1 BCR BUB3 CAMK4 CASP3 CASP7 CASP9 CD247 CD74 CDC42 CDK18 CDK5RAP2 CDK8 CFAP57 CLEC3B COL7A1 COPA CTNNB1 CYTH3 DCC DDR2 DLG2 DLG3 DOCK1 DOK3 DOK4 EIF3I EIF4E EIF4E2 EIF4EBP1 EIF4EBP2 EIF4EBP3 EPHA3 FCER2 FCGR2A GNAI1 GNAI2 GNAQ GNB2 HGFAC HMMR HNRNPL HRAS IFNGR2 IGF1R IGF2BP1 IKBKE IL12RB1 IL13RA1 IL21R IRS1 JUND LASP1 LNX1 LRRCC1 MAP2K1 MAPKBP1 MBL2 MCC MDM2 MDM4 MICAL2 MUSK MYH10 MYH9 NEB NEK3 NET1 NID1 NKIRAS1 NLK NPHS1 NR2C2 OSMR PARD6G PCNT PDLIM5 PIK3CA PIM1 PLCB1 PLCB3 PLCD4 PLCG1 PLCG2 PLEKHA1 PLEKHA2 PLK4 PPARA PTK6 PTPRG PVR RAB11FIP3 RAB13 RAB21 RAB27B RAB33B RAB34 RAB38 RAB6B RAB7A RAC1 RACK1 RAF1 RASL12 RBBP7 RGS3 RHOA RHPN2 RIMS2 ROS1 SAR1A SFTPA2 SHC1 SIT1 SMAD5 SMAD9 SOS1 SSH3 STRAP TGFBR1 TIE1 TLE2 TLR6 TP53 TRADD TRAF1 TRAF2 TRAF3 TRAF6 UBB WAS WASL WDR33 XIAP ZNF622
